Source: Rummagene, which extracts columns of genes from supplementary tables. Genes are given as human symbols even where the study used another organism, and not in the table's order.

Genes (940): IVD, GTF2IRD2B, NAT16, CHCHD7, HPGDS, RHCE, H2BC3, WNT10B, RSPO4, GCNT2, GPIHBP1, ADAM12, TAF1D, DPH2, TNFRSF10B, GLE1, GSDME, TBX15, C8orf76, HEXB, DLK2, ADAMTS2, FHAD1, ELF1, IGFBP5, CASP8, HSPB7, CAPN5, CAMKK2, TP53I11, ARK2C, ARHGEF5, TGIF2, DMAC1, DENND2A, TEKTIP1, SLC1A5, CAMK1, GOLPH3, AEN, CDKN2AIP, NPPC, ST14, TTC9, PRSS16, YBX2, ELFN1, OTUD1, ADD3, PRKX, NIT1, SLA, ANKRD45, LRIG1, GFAP, USP53, ADORA3, VSIG4, NWD1, ACSL1, PCSK6, PNMA6F, HSD11B2, LRRC55, DUSP5, SAXO6, MTTP, EYA2, ALOX15B, ZBTB34, ABI3BP, ZNF443, IQGAP3, BOLA3, TDRKH, NFAM1, SIDT2, PTPRC, HBQ1, DCAF16, KDM8, DRD1, RNF26, NUDT13, FBN3, HLA-DPB1, NDNF, SPN, KIF5B, DHRS9, CD44, DYDC2, SYTL3, ITPKB, CDHR3, TFCP2, CD248, ZBTB14, KIF13B, LHFPL2, FBLN5, PKD1L2, IDH1, PNOC, SEPHS1, ZNF592, ADAMTSL3, ZSCAN16, BDH2, IL16, CDH23, SNAI2, CYB561, SELENOH, NTN5, STEAP1B, PHEX, SERF1B, TAB2, PYDC1, MAML3, SCIN, ZSCAN29, KCNAB2, ITGA8, KCNJ16, NRAP, ZBED3, MTRF1L, SPP1, FAM124A, LRRC51, MYO1E, ABLIM1, COLGALT2, RPS6KA1, FANCE, SFTPD, SESN1, CIRBP, KCNG2, SPATA20, CCDC69, PTP4A2, SHH, SLC15A4, MAP3K13, YJEFN3, PPIH, MORC4, COL13A1, SLC5A11, CYP26B1, CDH26, GTPBP3, EMILIN3, CYP2J2, C16orf96, DDX3Y, ADAMTS16, PPM1B, MEGF9, ST8SIA2, LAT2, RARA, RNF125, KAZALD1, CCDC136, TREM2, LOC122539214, SMARCA1, GREB1L, CNKSR3, PSD2, C2CD2L, JAK3, TP53RK, IL36R, PGD, IRF5, SEC14L6, TLR10, MYORG, ZSCAN2, ELP4, ADCYAP1R1, ANTXR1, MS4A7, KLHL41, ADRB2, PRAG1, CLEC2D, PRR29, SMARCD1, SPMIP4, PARP1, IKBIP, CACNA1H, NCF2, TBC1D24, BET1L, AMPD3, PRPH2, CARD6, RMND1, NFYA, FMOD, RDH12, SH3BP5L, CCBE1, UGT8, TRIM71, ITGB1BP1, PPM1J, NRIP2, ZNF77, HMX1, VPS11, LOC122526780, MISO1, SMIM3, WBP1L, SLC22A25, SLC25A18, JPT2, PIRT, CLEC7A, FCGR2A, KCNN4, CPAMD8, LGMN, SLC25A30, SLC37A2, GNMT, MCTS1, CTNNA3, TFR2, TNC, LRRC66, EMP3, UFSP1, NBPF26, REEP3, SHISA7, H2BC12, TMEM220, RNFT2, CXCL16, SMAD7, CRY2, FOXS1, NOC3L, LTBP2, FBXO32, ITGA10, ANLN, ZNF606, GTF2H3, MRPS16, PCDHB8, RIIAD1, MRPS25, APOBR, KRT5, ZNF202, COX18, TMSB4Y, RAMACL, MEGF11, SLC5A7, KANSL1, VAV3, MMP14, CD84, MIA2, VSTM4, DRD4, RPS4Y1, IFNLR1, HBA1, VIPR2, RHNO1, CLDN10, PABIR3, PRLHR, CLUL1, FGD2, DZIP1L, C12orf43, ARMC3, SLCO1A2, GSTK1, CRH, CAPN13, DUSP28, DOCK2, A2ML1, NGLY1, CD6, ZIC4, CLSTN1, SERHL2, LPIN2, SELL, UPK1B, ADAMTS1, MARCHF3, PLAGL2, ST6GALNAC2, NIN, STOX1, LRCH1, PSD4, EIF3F, CPEB4, SYK, KCTD3, SYNE3, SLC41A3, DAW1, MCPH1, HAMP, THSD1, LTB4R2, EFR3B, SASH1, SASH3, FSCN2, KLHL6, TMPRSS3, LGI2, ATPAF1, ENPP1, AIMP2, CD163, KIAA1614, CRTAP, CD38, ZNF593, MYLK3, SLC35B1, ADGRA1, VGF, PDCL, PLIN4, RERE, RPUSD2, KCTD18, SLC26A9, ALOX5AP, HERPUD1, VENTX, PPDPF, ITPRIPL1, TWIST1, SMIM32, RPH3A, PEX7, FHDC1, NRARP, GLI1, KIF5A, MARVELD1, DLX6, H4C11, TAMALIN, SDHB, GLYR1, CPM, TERT, TH, CD8A, IFFO2, ABCA9, KATNA1, SLC6A20, NPNT, LPIN1, TMEM271, CFAP99, NPTX2, TRIM45, MLYCD, PADI2, PPP1R3C, MID1, PYROXD2, PARVB, ANGPTL2, SYTL4, CENPO, RPS26, SST, RASSF3, EDA2R, FYCO1, SRPX, FFAR4, LYZ, ZNF438, IL15, WWOX, ECRG4, HAVCR2, CHST11, CHRNA2, TMEM272, CYB5R4, NEB, TAC1, SPIRE1, CCDC127, SCN3B, ALPL, MPO, ERMN, CDCA7L, TRIM13, F5, MRPL1, C7orf25, SLC9C2, OVCH1, THPO, SMIM10L2B, CA10, TMEM26, MAP3K19, C1orf87, CAB39L, SELPLG, APLN, HVCN1, SPC24, ZNF155, CTSS, IGDCC4, SFRP2, CCDC160, CLCA4, SIM2, IQCK, LRRC25, NEBL, INTS13, PPP4R1, RAB36, INSRR, RNF182, DIO3, NEU1, ANGPT1, PLCE1, SUSD4, EGR4, TMEM150C, RIGI, MYDGF, SLC22A17, CMTM3, FKBP11, LAMB1, HBP1, PTGDR, GPSM2, MYT1, VIP, FAM107A, S100A4, GTF2H2, SDR16C5, HELLS, APOLD1, ZNF468, HARBI1, GPNMB, CYP2E1, ZNF69, NIPAL4, POMC, TEC, SHC1, TMEM156, AQP1, H4C8, BEST3, GYG2, PRKCG, FMO3, HMGB3, SOWAHC, EIF2B1, NEK6, ZWINT, MINDY4, MLKL, FKBP5, FUT1, CHRAC1, PHYHD1, LCTL, EEF2K, PENK, PTPN7, RHOV, GMNC, GLUL, OGN, ZFX, CNRIP1, ZGPAT, SH3PXD2B, ADAD2, C1orf115, TEKT1, PRKCD, GALNT11, OR7A5, IFIT2, GIPC3, IKBKE, SLC4A5, SPMIP6, ALOXE3, SERPINA5, GPR17, TMPRSS5, PRR5L, ZNF208, MMD2, ANGPT2, DPYSL3, MCOLN3, PCK1, GPR161, NBPF14, MYADML2, RAD9A, PDE6D, FREM3, TMEM88, SGK1, TPBGL, SPEF1, GPR153, CREB3L1, FMO2, LRRC41, GPC3, GAREM2, GINS1, SAMD4A, MIF, WASHC1, TGFBR3, CD33, TAC3, C8orf88, SEMA5B, MYRIP, IP6K3, EPB41, SPDEF, ATP6V0E2, DRC5, TMEM59L, CDKN2D, PTHLH, CDT1, EPCIP, TJP2, CR1, SLC4A11, ARHGAP17, MECOM, CREBL2, TFCP2L1, AIG1, SYCE1, C4B, KCNK3, E2F6, P2RY2, SLC39A11, KCNE4, IFT27, C3AR1, HLA-DMB, CA12, DLX2, ADTRP, TNS3, C17orf114, HLA-DRA, C6orf141, LEAP2, DGKG, HIBCH, NHLH2, MELTF, PRLR, DTHD1, LAIR1, ITPRID2, TBC1D14, CYTL1, RHOQ, RBM47, NOS2, SP1, LRRN4, PPIC, NPHS1, RAB37, DNAI4, SIGLEC8, FZD6, IMPDH2, BDNF, SLC16A8, MANSC1, SPART, ACAN, SVOP, FAM149A, TDRD12, LTBP1, SAP30L, IL17RB, ST18, G6PC3, MYCN, FERMT1, LHX6, SLC25A26, SCG3, IL10RA, LTF, SYNC, DDO, PIEZO2, NUMBL, OLR1, SLC6A9, ANTXR2, XYLT2, OCEL1, NFS1, NPR1, CA4, ACSM5, YARS1, TTC16, PIP4K2C, ARHGAP15, FAM90A1, MOV10L1, FGF1, RASSF10, ST7, ARL4D, BHLHE41, KLF5, SUV39H1, MRC1, ANGPTL1, LRRC42, XKR9, ZNF480, NAPRT, NDE1, RERG, HABP2, ARL9, ATOSA, ODC1, TUSC2, KDM5D, WEE1, TESC, ERFE, SNTB1, HEATR5A, SYBU, DLL3, PRKG1, WWC3, ZNF143, LMNTD1, PARD3, ENAH, PTER, ETFBKMT, TNFRSF4, OSCP1, GRIN2D, AMD1, AMH, PDYN, PFKFB4, KLHL1, EIF1AY, TCTN3, IRAG1, RNF10, LHFPL1, ACER2, LMO3, TRAF3IP3, SMCO4, NOTCH2, SPTLC3, MEIS3, SDSL, GPAM, DIAPH1, LDLRAP1, ZNF532, FBLN7, LOC105379199, SPRY4, ROR2, C2orf72, UPB1, C1QTNF2, P2RY14, PKP3, ELOVL7, LRATD1, BBOX1, HCLS1, ZNF185, STEAP3, RAB9A, C4A, LSM8, RASA4, UBAP2L, REP15, CAVIN4, CORO1C, RIC8A, MRPS18A, ERBIN, PHYHIP, MBOAT2, CARMIL1, PIWIL4, SASS6, HMCN1, DHX58, EVI2B, SIGLEC1, CCNJL, FPR3, IQANK1, TCAF2, PTCHD1, NPTXR, BBOF1, DYSF, BIRC3, CREB3L4, TCEA3, TTC19, ZNF616, CXCL12, PSMD8, HPR, LATS2, SIRPB2, SLC6A12, CPNE5, CISH, CFAP263, GLT8D2, TCIM, OR7C1, SAXO4, GHR, TMEM121B, NBPF10, ADAMTS15, C2, SCIMP, SDF2L1, HMBOX1, HBA2, LSP1, CLIP1, SLC47A2, PARVG, DDOST, TAL1, CIDEB, COBL, C1orf159, RFLNB, PPP1R36, DLG5, LZTS1, AKAP19, COL4A5, TEX2, LINGO3, CCNI2, PCP4L1, PMFBP1, GNG4, FANCC, GEM, RUNX1, PCYT1A, MPV17L2, CLEC5A, OPN4, NRSN1, PLD5, PAFAH2, PRELP, GPKOW, PCDHA3, HMGN2, XPO1, LILRA2, GTPBP2, DNMT3B, TMEM223, ZC3H12C, PLPP1, REM2, BEND7, SALL2, CSF1, ADRA1D, NBPF1, PTPN12, OXSR1, RASEF, WWTR1, PCDH11Y, SLC43A2, BACE2, CES1, SNX20, HMGB2, CD109, TEX29, PKM, DAAM1, ITGAX, ORC6, TM9SF4, PSTPIP1, ITGB2, KLHL14, MMEL1, WNT5A, BNC2, TLE4, PITPNA, SLC25A53, TRPM3, TIMELESS, TSPAN11, GINS2, MSR1, PTPN6, MYLK2, NANS, ADPRH, DNAJB11, GJA1, CACNG3, VPS26C, ARL6IP6, BMAL1, COL21A1, CSRP1, OTULINL, ARHGAP30, PSMD2, ARL17A, DNAJC19, NYNRIN, RGS1, APLF, GPR156, RUSF1, DSN1, FEZF1, TNFRSF18, AGPAT1, DNAI1, MDK, GDF11, PTPN21, AKR1C2, MXI1, ZNF250, CDC25A, HYOU1, CHP1, FEV, IGF1, PKP1, SRP68, ZNF613, IRS4, MYOT, MOB3B, TMEM107, CLEC4E, ARHGAP24, EGR1, FUT4, PRTN3, AGBL1, LIPG, ASPN, TMEM163, PLCG2, GPRC5B, SEZ6, BEND5, EFCAB14, TMEM119, SLC7A7, ALDH1A1, ZNF763, PIK3R5, PNMA5, TNFSF8, APLNR, ZNF181, ACP1, TFAP2C, DNAJC7, SDAD1, FBH1
Column: 41514_2025_258_MOESM2_ESM.xlsx-S9A_ROSMAP_DLPFC_IG-Unnamed_1

Genes (939): RPS4Y1, ZGPAT, LHX6, LINGO3, NRARP, SHISA7, RASSF3, UBAP2L, XYLT2, ENAH, RPH3A, CA4, IGDCC4, GREB1L, GINS1, CHP1, PPP1R3C, GSDME, ERFE, FFAR4, TFCP2, IQGAP3, ZNF593, SALL2, ANGPTL1, SASH1, RGS1, DLX2, LGMN, PRKCD, DNAJC19, AMPD3, DRD4, OGN, DENND2A, CAMKK2, PCK1, NPR1, RAB9A, C4A, RNF182, PPM1J, ARHGAP15, ORC6, TM9SF4, LRCH1, TLR10, REM2, MYADML2, IL36R, ACSL1, DHX58, IKBKE, CXCL12, CAB39L, NRSN1, COBL, HAMP, ACSM5, PADI2, SPRY4, ZSCAN29, ACAN, MSR1, CLEC2D, MYOT, SELPLG, CSF1, SH3PXD2B, SIRPB2, TFR2, TMEM223, IRAG1, MLYCD, MYLK3, CYP2E1, LAIR1, SLC37A2, CPM, NOS2, OTULINL, ARL9, LAMB1, ZNF77, SPC24, RHCE, IMPDH2, H2BC3, KIF13B, SIM2, LHFPL2, PTHLH, C1QTNF2, SIDT2, HLA-DPB1, SOWAHC, ZNF532, ATP6V0E2, LSM8, TMEM59L, ZNF181, PTP4A2, SLC9C2, PLIN4, ALOX15B, ANKRD45, SEPHS1, RPS26, MMD2, DDOST, ALOX5AP, RHNO1, CAVIN4, LPIN1, NBPF14, TRAF3IP3, UFSP1, ANTXR2, CLEC4E, CLEC5A, AIMP2, ETFBKMT, ADD3, KCNK3, CMTM3, SAMD4A, TAMALIN, IFFO2, RNF26, WBP1L, MIA2, SVOP, HMCN1, ZNF143, DLG5, FBH1, APLF, TRIM71, APOBR, OR7C1, NYNRIN, KDM8, TEKT1, DNAI4, GLUL, ARMC3, TRPM3, REEP3, MINDY4, COLGALT2, ZNF606, ERMN, NBPF10, MPO, IGF1, COX18, PCYT1A, MRPS25, ALOXE3, FBLN5, FUT4, KLHL41, RHOV, FBXO32, MT-CO3, CPEB4, SYK, SAXO6, CSRP1, MISO1, NTN5, GPR17, TEC, MDK, TAF1D, PITPNA, NAT16, APLNR, HCLS1, NFAM1, CYTL1, TMPRSS5, LRRC66, TMEM26, SAXO4, NBPF1, ZNF155, SPN, EGR4, LTB4R2, FSCN2, IL17RB, LILRA2, COL4A5, C12orf43, OXSR1, STEAP3, C4B, FMOD, TBC1D24, ST6GALNAC2, ARL4D, HABP2, SFRP2, TBC1D14, TMEM220, TEKTIP1, FAM149A, ZWINT, ITPRIPL1, SDF2L1, C16orf96, DNAI1, CD6, SDR16C5, CXCL16, GPAM, WWC3, KANSL1, ADRA1D, CFAP263, MTRF1L, NDE1, FPR3, MLKL, DHRS9, GTF2H3, PRKCG, TMSB4Y, SCIMP, CRTAP, RAB37, MID1, RASA4, CD248, CCDC160, EIF3F, LMNTD1, SDHB, ELFN1, IKBIP, PKD1L2, GPR156, RNFT2, TMEM156, SMIM3, CHRAC1, DZIP1L, PTPN6, PNMA5, SMIM10L2B, PRLR, WNT10B, SEMA5B, NRIP2, HMBOX1, LRATD1, MAP3K19, CCNI2, ST8SIA2, MRPS16, WWTR1, ACP1, DGKG, CDKN2D, ZFX, LZTS1, SLCO1A2, EIF2B1, DTHD1, TTC9, SLC25A26, GTPBP3, ZNF616, MARVELD1, FUT1, TCIM, DMAC1, PRAG1, H4C11, ODC1, C2CD2L, PARVB, OLR1, HMGB3, NEU1, MORC4, ADORA3, KATNA1, ADAMTS2, ADRB2, HPGDS, SLC39A11, SLC22A25, KCTD18, TLE4, ANGPT2, ZIC4, PRKG1, SMIM32, LEAP2, BACE2, PMFBP1, SHC1, E2F6, KAZALD1, NHLH2, TMEM272, TAB2, MYORG, POMC, SDAD1, PIEZO2, C2orf72, BHLHE41, OCEL1, IDH1, MAML3, IL15, ADAMTS1, C1orf87, IFT27, ENPP1, SST, SRPX, SUV39H1, CDT1, LAT2, ADTRP, PSTPIP1, SEZ6, DAW1, FKBP11, CRY2, HBA2, SLC6A20, DIAPH1, KCNN4, MPV17L2, PARP1, TERT, CENPO, GINS2, SCN3B, SAP30L, CD84, HMGB2, FYCO1, KCTD3, DLL3, SPART, SPDEF, PIP4K2C, MMP14, ITPKB, PENK, RNF10, CLEC7A, BBOF1, MYCN, SYTL3, H2BC12, ALPL, ZNF185, FEZF1, RNF125, MEGF9, SNX20, VPS11, RHOQ, EFR3B, NFYA, TTC16, PLD5, DIO3, ZNF480, SPEF1, ZBED3, TP53I11, DUSP5, C1orf159, REP15, TAC3, ZBTB34, ZBTB14, OPN4, SYCE1, SH3BP5L, RMND1, HLA-DMB, CACNG3, SRP68, BEND7, CDCA7L, DRD1, C7orf25, DYSF, SMAD7, G6PC3, IFIT2, PRR29, CASP8, PKM, COL21A1, FAM90A1, KCNG2, LRIG1, SLC25A18, GCNT2, AGBL1, UGT8, RSPO4, SLC25A30, ZNF468, PPDPF, EMP3, TMEM119, SLC15A4, IP6K3, PSD4, CIRBP, RDH12, LTF, INSRR, TMPRSS3, ZNF208, FOXS1, MOB3B, YJEFN3, TMEM107, NEBL, CHST11, LHFPL1, LGI2, GPIHBP1, NCF2, SDSL, SLC1A5, AEN, BIRC3, TNFRSF10B, MECOM, BMAL1, MYLK2, ADPRH, IGFBP5, SPMIP6, PIRT, TFAP2C, PAFAH2, EMILIN3, ZNF592, ADAM12, RPUSD2, LTBP1, HARBI1, CLSTN1, SGK1, CDH26, MYRIP, CLUL1, LPIN2, PCDHB8, AMD1, SUSD4, RARA, FEV, EIF1AY, SERHL2, C1orf115, TEX29, NOTCH2, KIF5B, ZNF69, CD33, TJP2, FGD2, SHH, HBA1, MXI1, ZNF613, SASS6, NFS1, GDF11, ITGAX, SLC5A7, TIMELESS, UPB1, HYOU1, BNC2, SNTB1, TP53RK, BEST3, GFAP, EYA2, TGIF2, LATS2, DDO, FCGR2A, LRRC42, CCDC69, PTPN12, GPR153, CARD6, ITGB2, PIWIL4, VSTM4, XKR9, IRF5, RASEF, CTNNA3, CDH23, ARK2C, TSPAN11, DLX6, PPP4R1, KIAA1614, VAV3, KCNE4, EEF2K, TESC, ALDH1A1, TGFBR3, ABCA9, TCEA3, HVCN1, SP1, ARHGAP24, PARVG, SYNE3, RFLNA, SELENOH, ITGA10, EVI2B, SCIN, HMX1, PCSK6, KLHL14, SLC41A3, PDCL, BBOX1, PSMD2, ITGA8, USP53, SESN1, KIF5A, HSD11B2, CNKSR3, PPP1R36, BEND5, TMEM121B, LYZ, FHDC1, CHRNA2, HSPB7, WNT5A, ADCYAP1R1, PHYHD1, SLC43A2, RAD9A, CHCHD7, FMO3, GHR, DPYSL3, EGR1, OSCP1, RPS6KA1, DAAM1, BET1L, SLC35B1, GTPBP2, AGPAT1, RIC8A, MRPL1, PKP3, BDNF, IRS4, GTF2H2, CA10, NIN, HAVCR2, CCNJL, HIBCH, ITPRID2, PCDH11Y, NANS, GPR161, ST14, KCNJ16, MCTS1, ATPAF1, GAREM2, TBX15, PYDC1, SLC47A2, HPR, TRIM45, RAMACL, ANGPTL2, CES1, NPTX2, PDE6D, GLYR1, CREB3L1, S100A4, EFCAB14, CYB561, ERBIN, ITGB1BP1, SERPINA5, ASPN, CD109, MCOLN3, SLC6A9, NBPF26, NUDT13, CCDC127, MANSC1, ST18, TAC1, LRRC41, APOLD1, DOCK2, PTPN7, APLN, NOC3L, RBM47, PRTN3, FMO2, CCBE1, FKBP5, CREB3L4, LRRN4, PPIC, MYO1E, PTGDR, LDLRAP1, SYTL4, MOV10L1, IQANK1, CFAP99, VENTX, SLC7A7, FERMT1, TCTN3, PRELP, RIGI, SIGLEC8, ARHGEF5, HEXB, PABIR3, GNMT, PHYHIP, CORO1C, HLA-DRA, EPB41, AKAP19, WASHC1, FBLN7, HBQ1, GLE1, CYP2J2, PNOC, PRLHR, VSIG4, SLC22A17, NRAP, BOLA3, FBN3, STEAP1B, TAL1, SASH3, ADAMTSL3, AMH, PRSS16, CPNE5, ARL6IP6, ARHGAP17, ZNF438, PARD3, CISH, RUNX1, CIDEB, TTC19, ANGPT1, LRRC55, HMGN2, SPP1, PKP1, MARCHF3, RERG, SLA, TNFSF8, ATOSA, SLC6A12, P2RY14, C6orf141, PIK3R5, ZNF763, TMEM150C, CD44, LRTOMT, PDYN, MYT1, FGF1, IFNLR1, TNC, CYB5R4, SCG3, UPK1B, SPTLC3, RERE, HERPUD1, PCP4L1, PTPN21, SERF1B, WWOX, MS4A7, ELP4, CARMIL1, MBOAT2, PTCHD1, ZNF202, CD163, PLPP1, MTTP, A2ML1, FAM107A, TEX2, CYP26B1, MIF, NGLY1, FANCE, ZSCAN2, IL10RA, DUSP28, GLI1, PCDHA3, GNG4, CLCA4, TFCP2L1, PFKFB4, KDM5D, NEB, GLT8D2, CD8A, NUMBL, SELL, LSP1, MRPS18A, GPC3, AKR1C2, P2RY2, PSD2, ELOVL7, PSMD8, GTF2IRD2B, CAPN5, NPTXR, ZNF443, NPHS1, SNAI2, MEGF11, TDRKH, GRIN2D, PPIH, NIT1, NAPRT, TMEM271, SLC26A9, MRC1, ELF1, EDA2R, VIP, TMEM88, TNFRSF18, GOLPH3, CDHR3, ARL17A, DRC5, C3AR1, VPS26C, GPNMB, ROR2, ACER2, DDX3Y, VIPR2, SIGLEC1, TWIST1, C2, SMARCA1, ZNF250, OVCH1, SLC16A8, IVD, CDKN2AIP, PPM1B, ABI3BP, IQCK, XPO1, MCPH1, COL13A1, CNRIP1, TNS3, GIPC3, ZSCAN16, TCAF2, KCNAB2, FHAD1, KRT5, KLHL1, CA12, PTER, SMARCD1, LRRC25, GPSM2, MELTF, ADAD2, RUSF1, WEE1, PNMA6F, NIPAL4, SLC25A53, RIIAD1, VGF, TNFRSF4, PYROXD2, TDRD12, DYDC2, TMEM163, NDNF, YBX2, CAPN13, MAP3K13, CCDC136, SLC4A11, RFLNB, ANLN, SEC14L6, PEX7, GJA1, NPPC, STOX1, LTBP2, RAB36, ECRG4, CR1, GALNT11, MYDGF, YARS1, CACNA1H, FREM3, CLDN10, ZC3H12C, C8orf88, THSD1, SMCO4, THPO, EPCIP, LMO3, FZD6, CAMK1, INTS13, GPKOW, ADAMTS16, CTSS, TUSC2, MEIS3, GEM, SPATA20, BDH2, TH, C8orf76, PLCE1, SYBU, NEK6, GSTK1, ADGRA1, PRPH2, TRIM13, ST7, ADAMTS15, CRH, PLAGL2, HBP1, ARHGAP30, SPMIP4, PHEX, MMEL1, DPH2, HELLS, SYNC, JPT2, ANTXR1, GMNC, DNMT3B, OR7A5, CLIP1, LCTL, FAM124A, FANCC, PLCG2, SLC4A5, TPBGL, PRR5L, GYG2, DNAJB11, CREBL2, NWD1, PRKX, SFTPD, AHRR, HEATR5A, DSN1, KLHL6, NPNT, DCAF16, LIPG, TREM2, JAK3, CPAMD8, F5, AQP1, SLC5A11, SPIRE1, GPRC5B, PTPRC, CDC25A, ABLIM1, KLF5, AIG1, IL16, H4C8, RASSF10, DLK2, PGD, CD38, DNAJC7, OTUD1
Column: 41514_2025_258_MOESM2_ESM.xlsx-S9A_ROSMAP_DLPFC_IG-Unnamed_2

Genes (1192): RHCG, ZNF669, HLA-DQA1, COL16A1, ANTXR2, PIRT, GBA2, SLC6A9, WDR76, PHF14, SLC16A6, TNFRSF21, FRMPD2, NUFIP1, SIRT1, PRX, ATPAF1, CD8B2, DCLRE1B, MTG1, FABP7, PDIA3, GPNMB, EMP3, ZNF700, LGI2, WDR25, EEF2K, SULF1, GTF2IRD2B, DDOST, MYOT, COL4A3, SLC27A6, COPS2, WDR35, EAF1, PRSS53, KYAT3, SEPTIN5, MCHR2, MYO10, KCNT2, PKP1, NNT, SLC15A2, SNRK, CENPO, TBC1D20, COL4A4, ELK3, NRIP2, GCC1, ZNF682, SLC37A3, ENPP1, SIM2, LGMN, SKIDA1, KIF5B, ALG6, HTR1D, DAW1, NME2, VAV3, TAF4, PRLR, CD163L1, NFKBIA, CCDC89, FTCDNL1, PKMYT1, TPD52L1, UTP18, AHCYL2, NCAN, TMEM156, C1orf87, SLC31A1, PMS2, TAGAP, ZMYND15, KLHL6, PSTPIP1, LCLAT1, MT1F, QSOX1, ATAD3C, SLC25A18, SCN5A, SELPLG, ST6GALNAC3, NDUFS1, RAB29, GOLIM4, TSPAN7, OMA1, PIK3R6, RB1CC1, CENPE, DRD3, CENPV, ASXL1, ZNF267, NLGN4Y, TRPC3, TREM2, PEX7, KLF3, GSR, NPHS1, PCNX2, GOLGA7B, CENPH, PLEKHG3, QKI, MMACHC, SSPN, PIK3R5, RPH3A, BCL2, AKAP8, ILK, DDB1, SDAD1, TDRKH, SBSN, LAMP2, CHRNA10, SLC45A3, GPAT3, CLDN23, LILRB5, DDR2, KLF9, UCKL1, SLC38A2, SCD, TMEM223, FRK, ANKLE1, FOXRED1, KDM3A, IL13RA1, SHISA2, LYRM7, SLC19A2, ST6GAL2, RINT1, E2F3, KIF19, LOXHD1, POLR3C, CYP51A1, IKZF4, ATP6V1C2, NGB, SCIN, CYP2S1, ACACB, RSPH3, FAM89A, RGS1, NEDD4, TUBG2, USP53, TEAD2, ATXN10, EFS, TMEM220, DDX23, SOWAHA, EFNB2, PIGB, BCAT1, QTRT2, STIM2, TRARG1, TNFSF8, DIO3, TEX2, GOLM1, SLC1A1, RASSF8, KLK6, NDUFB5, MOB3C, ANKRD13C, MSR1, ZMYND12, FMO2, GPR139, EDA2R, GYPC, C5orf34, MRTO4, ZCCHC18, CILK1, EZR, HSPB7, BOLA3, DACH1, RXRG, SNX24, UBTD2, HBB, TMCO4, C4A, INHA, DDIT4, SAMD11, SLC39A12, ERMAP, DNAJC19, MDGA1, NPNT, CLDN10, FBXO4, DDX19A, PROCA1, MTFMT, KIF25, ST7, PCBP3, CLEC5A, EDN1, CD37, PDE5A, ALOX12B, ZNF433, CRY2, HMGN2, PLXNB1, NTN4, TTC5, BCKDHB, LPIN1, TM7SF2, NRSN1, RPL7L1, PDZRN3, IPO11, NRG4, TF, HS2ST1, SORCS1, CASS4, SHH, PDE4DIP, EGF, ZC3H12D, RNF130, PLCD4, TFDP2, RPRD1B, ASCC1, OSBPL11, S1PR5, TRIM45, PDYN, EDN3, EMB, EARS2, OGA, FANCE, AP2B1, NYNRIN, KHDRBS1, GRAMD2B, MRAS, CCT6B, ACOT9, BRCA2, CLEC2D, GAB1, PLEKHB1, FGF13, CDK18, RAB17, SLA, IRAK2, ADTRP, NADK2, SDC2, NOMO3, PTPRQ, CDK2AP1, CARMIL1, PGAM2, ABI3, IL18, NCOA5, OSBPL1A, KCNMB3, KCNQ1, JAK3, AQP1, MCOLN3, LRRC57, MCM6, TMPRSS5, ARK2C, YBX2, HPS4, KCNG2, GOLGA8S, CDK16, LRRN4, DVL2, THTPA, IL15, PTMS, MYBPC1, C8orf88, TINCR, CCNI2, SRD5A3, PSD2, PPM1M, EXO5, LIN28B, FANCI, RGS22, RMND5A, CLEC2L, PELI2, DCAF16, ZNF639, IGSF11, TMEM150A, APOBR, TOM1L1, LCN15, RNASEL, SDSL, LAMB1, NRXN3, MAPRE1, F7, ITPRID2, CAB39L, MLLT3, HERC6, AGBL3, AAGAB, TRPM3, BPHL, BMP8B, RTL9, SIRT5, POGK, WDHD1, CNNM3, DBT, C20orf203, C6orf118, MEGF10, TRAPPC9, SH3RF1, ICA1, OLFM4, TMEM97, EIF4E2, SPACDR, TIMP2, STAG1, CCDC74B, LRRC1, MEIS3, MYC, ITGA8, CCNJL, USH2A, INSYN2A, WDR6, TGS1, SOWAHC, PATL1, TNFRSF4, MS4A14, TEX10, P2RX6, OTUD1, LINC02798, BTBD10, GINS2, ZNF442, FPR3, MRPL30, CFAP263, TATDN3, NR2E1, SLC22A1, MECR, ZRANB3, C2, TMEM38A, AK4, ADGRA3, ANO1, ENAH, CPM, WFDC2, COX10, MDK, S100A4, TIMM8A, CDNF, TYW1B, CYP4F3, HSPB3, POPDC1, CLYBL, MTRFR, GPR37, SOCS6, OGFRL1, KDM2A, PTCHD1, CRISPLD1, CCDC69, GHR, IGSF3, LDLRAD3, DENND11, CTSH, ADCYAP1R1, ZNF181, CMTM4, PCDHB2, TAC3, CSTPP1, PRKD3, LGR6, DEPDC1B, SAP30L, KIF11, HSPA2, MTSS1, BCOR, TEPSIN, CSRP1, TCEA3, SEPHS1, TMEM181, CPNE9, PLAA, FBXO36, EVI2B, PALLD, LRRC43, LTF, ACKR2, HGF, SDS, COLEC12, BRME1, SEMA3D, MYORG, CHAT, CXXC1, GKAP1, DPH2, KLHL14, TPGS2, BOK, GLE1, SEMA6D, ADORA3, ZFP62, ZNF618, SASH1, KANK2, GINS1, MRPL42, ZNF740, N4BP1, IL21R, TRAF3IP3, TLR4, FNBP1L, CCDC152, SGSM3, ZNF610, CCNI, ITGB7, CACNA2D4, CHD3, IRF5, TGFB2, MARCHF8, FBXL6, ZMYND8, SCRN1, SORD, IMMT, H2AC15, IRF2BP2, ITGAX, PCYOX1L, GFAP, SERINC5, AIFM3, ADRB2, MEI4, CD109, FDXACB1, PTER, SRSF4, C11orf97, IFT57, SLC17A9, AKAP19, EMILIN3, ELF1, SLC35G1, PCK1, CFAP20DC, CTF1, MC4R, ACY3, RASSF3, MEGF9, ABCC11, FANCC, RUNX3, ANKRD37, LYPD6B, VMP1, WDR36, CROT, DYDC2, GRAMD1C, RPP40, HYAL3, PADI2, RBM45, LTBP1, GNB1, ARRDC2, GCA, RRAGB, ARL6IP6, IL36R, ASAP1, AUNIP, GMNC, CDCA4, CYP39A1, PIEZO2, AVEN, ITGAL, C1orf54, DYNC2LI1, MS4A7, CDH23, TUT1, TMED4, UBQLN1, CERS1, RNF227, ARHGEF40, CASC3, CARHSP1, PRTN3, RNFT2, WWC1, HMBOX1, TFB2M, MRGPRF, SLC44A1, RPUSD3, DHRS9, DPYSL3, SYPL2, ZSWIM1, TMEM26, GPRC5B, GBA1, UBAP2L, MYRIP, TMEM191B, SMARCA1, LURAP1, EPHA8, FNDC5, FOXN3, CAPN5, ARL9, SEC31A, NTPCR, GNG12, NPR3, COLEC11, ASCL1, MSTO1, SLCO2A1, GEM, HOMER3, KCNE4, VAMP1, TGIF1, CRB1, B3GLCT, TOMM40L, SGF29, TMEM52, ERFE, GPCPD1, SSC5D, CERS2, MRPS22, PSD4, SH3PXD2B, SIPA1L2, NXF1, TBL1Y, MDH1B, CREBL2, IQCK, FAM171A1, DCLRE1C, GNA13, KAT2B, CYTL1, CXCR4, LSP1, HLA-DPB1, NOS1, ZWINT, TFCP2, DDX3X, TMEM263, ZNF438, ADAMTS2, KCNJ10, DYRK3, PRAG1, VPS26C, SERTAD3, ZNF384, CEP83, PPEF1, HYI, PLEKHG4, ADAMTS6, IFIH1, PANK2, ZBTB14, BANK1, CDT1, PMP2, MRPS16, TASP1, STARD13, DCAF5, RAB6C, MOXD1, POLR3F, PLCE1, COA1, UNC13C, UPP2, PSMA1, PSAT1, SLC7A2, LAPTM4B, RIMS1, NUPR1, NFATC4, KIF13B, BDNF, TAB2, AMOT, ATF7IP2, PRMT2, TMEM80, MCUR1, SMARCD3, MRPS23, TMEM143, CIMAP1B, NANOS1, SUN1, TTC23L, CIITA, IQGAP3, GIPC3, LPIN2, MSH6, THSD7B, NUDT3, RHOG, ZNF670, CRKL, HECA, CYP2J2, ONECUT2, RNF113A, LSMEM2, RNF43, TMEM154, CLCA4, VIM, GAREM2, CPSF4, CTCF, BMP2K, NFKBID, TBXAS1, CRELD2, ALDH1A3, WDR5B, FKBP11, RASEF, TDRD9, CHP1, PRLHR, PRIMA1, SOAT1, ZC3H12C, MYOM2, HAMP, GIPR, GLUL, ADORA2A, SCFD2, LOX, ZNF621, MYRF, SALL1, CASP7, PGCKA1, SLCO3A1, GJB1, CGNL1, CDKN2A, SP3, NLRP2, CREB3L1, MAF, A2ML1, LOC122526780, GPR62, IL10RB, CSNK2A1, LRRC59, PARVA, C17orf67, ZNF641, PTGDR2, TPX2, CSRNP1, METAP1, RSPO3, ZNF44, NFS1, SPATA20, TTC22, ENO4, ASPN, DCDC2, MTF1, HPR, HDAC9, MITF, TBX18, SPP1, AEBP1, H2AZ2, TTC31, DHDDS, OGG1, RTKN, HTR4, DUSP1, ITPKB, AIRIM, ROR2, ST6GALNAC2, PIP4K2B, UXS1, KRABD5, RFT1, APLN, YME1L1, PSTPIP2, PLIN5, EPCIP, DUSP15, PARD3B, CFAP221, WNT10A, SLC25A26, MTFR1, KLC3, CAMKK2, PDLIM4, CYTIP, KCNJ5, FMNL2, RENBP, SLC25A16, RFX5, NKAPD1, MBTPS2, ADAT2, TCF19, SLCO1C1, XRCC2, PDE11A, ATP6V0A1, PRIM1, ZNF627, CARD10, MIPEP, DDIT4L, SYTL1, UBIAD1, OVOL2, RHOQ, STX2, THSD4, DMGDH, PRELP, CISH, VWA5B2, NR2F1, DUSP9, CBS, ASB18, GMPR, APOL3, OSBPL2, TRAPPC6B, WDR86, DLG5, ARSG, SEPTIN8, ARMCX5, MATN3, WNT4, HEBP2, KIF5A, PRDM4, SALL2, SLC25A41, RAB37, ADAM9, MAMSTR, ABLIM1, DPEP2, BTBD6, MARCO, VSTM4, DDX10, TCTN3, PRMT8, NOX4, IQANK1, PRKG1, CHRAC1, ZNF485, PLXDC2, ZNF704, ALG1, ZDHHC23, SERF1B, SLC6A16, DNAJC24, FZD7, BTG1, EFHB, GPBP1L1, TMEM185B, NR4A2, REXO5, KIFBP, L2HGDH, CHST6, SGO2, IFNLR1, TEX29, FBXO17, SMIM38, PLPP2, PLIN4, ZNF395, AADAT, IFIT2, CHRNA2, ALDH1A1, SMPD2, QDPR, ABHD11, SPAG9, CA10, CCDC88C, SH2D4A, ERICH1, NCOA1, RFESD, LARP4B, MASTL, BMPR1A, VENTX, POLR2D, RFWD3, NREP, SLC25A30, CDC42BPG, SERPINE1, SLC43A1, GRID2IP, BMI1, CCL2, TMEM47, HARBI1, HOPX, PDGFC, TARS2, ATF7, TMEM177, GAB3, SPSB2, TRIM67, MCCC2, HYOU1, COL8A2, TRPV3, CHRFAM7A, CA8, MTMR10, SAMD15, AIMP2, CC2D1B, TLR7, ZNF763, SLC4A11, HPSE2, GNPDA2, NBPF10, UHRF1, TMEM119, RDH13, FAM124A, FOXP1, ZNF280C, MYO1B, SEH1L, CTSB, STARD10, NLK, FAM229A, HNF4G, TNFRSF18, BNC2, GHRHR, MINDY2, MXRA5, PLA2G4A, SMIM5, CARTPT, TRAP1, ZNF185, ZNF441, PIWIL4, PHLDA2, SLC27A5, AP1S3, SPDEF, ANKRD6, C4orf54, OLFM1, ANGPT1, BCL6, GABRG1, RASGRP3, WDFY2, ATP2B4, RNF24, SAMD4A, AQP6, CATIP, GLDC, CEP41, METTL23, C5AR1, NEU3, LCA5, GAP43, SIGLEC1, PRSS16, SUMF2, MAN2B1, PNPLA5, CPED1, CMTM3, FBXO5, CYB561A3, PECR, PLAGL1, ENTPD2, RRAD, CCDC149, MMEL1, HBA2, RYR1, POC1A, PPP1R10, PHF12, AQP4, BLACAT1, NR6A1, ARHGAP15, ARSI, CD44, HDX, FAM153A, HLA-DOA, GOLGA8M, P2RY2, OGFOD1, FUT4, C3AR1, RBM3, ACADSB, PRKG2, IGSF5, HAVCR2, HHIPL1, BCL2L11, APLNR, RAB36, MAN2A2, PHYHD1, SHISA6, MYCBPAP, MAP1LC3B2, AGFG2, ANGPTL2, TMEM44, AOAH, CLEC18B, B3GALT9, MPO, CPSF7, CEBPZOS, DOCK5, JADE2, ELN, C20orf204, THSD1, TSPAN11, TMEM209, GNMT, H3C3, FBN3, SRRT, RIBC2, NPY1R, ATXN3, STPG1, RNF157, ADM5, SCRN2, UAP1L1, RANBP3L, DEK, MYL3, GJA1, SHD, NPTX2, RHOD, AHNAK, ACAP1, RFLNB, ZNF169, BICC1, CXCL16, GORAB, CCDC85C, KAZALD1, MST1R, PTPN21, GNA12, WAC, EXOC1, HBP1, LANCL2, UGT8, DKK3, KCNN3, KCTD11, COL21A1, CCDC158, VIP, IRAG1, DRGX, NOL10, TLE4, POLR1G, VWDE, CPS1, P3H2, IGFBP5, FECH, SPRED3, SLC30A1, AFG3L2, LPAR4, TENT5C, TG, ZNF530, KCNJ16, DUSP16, ST3GAL6, SFRP2, SHROOM1, SYTL4, PMF1, SLC37A2, NUTM2D, GUF1, PKD1L2, ZNF215, PILRA, HBA1, PALM3, GPT, WDR3, ZSCAN16, RERG, GLI1, SNRPA1, GRB7, ZKSCAN7, NOS2, CD74, TMEM229B, DHX33, ASGR2, OLR1, PLPP1, SIGLEC8, ANO10, SPACA6, PCDHA1, GPR34, LRRC39, WFDC1, ERBIN, ENTPD7, TUBG1, CPOX, AK3, ME2, TMCC3, FZD1, LTBP2, RIOK1, ADD3, ZNF883, ZNF816, LRIG1, HSD17B14, NWD1, SYNC, VARS2, MXI1, ICOSLG, ZBBX, SAMD8, CORIN, C4B, ADRA1D, UQCC1, ENPP6, HSD17B8, CPQ, DSN1, AKR1C2, CD84, GGA2, ARL17A, DTNA, BMP3, CDCA5, GATM, AP4S1, TOB2, NEBL
Column: 41514_2025_258_MOESM2_ESM.xlsx-S9B_ROSMAP_PCC_IG-Unnamed_1

Paper: PMC12267417 (part 1 of 3)
